Source: Rummagene, which extracts columns of genes from supplementary tables. Genes are given as human symbols even where the study used another organism, and not in the table's order.

Genes (7): ZIC1, GHSR, SST, CDH13, BHLHE22, RASSF1, H4C6
Column: diagnostics-14-02575.nxml-Table_1-DNA_Methylation_Marker

Paper: PMC11592808
